Gene lists read by software from the paper's tables and supplementary files (Rummagene). Names were converted to human gene symbols, whatever the organism studied; row order is not kept.

Genes (5): EMILIN1 LGI2 MTR PLSCR3 TFAP4
Column: Table1.docx-0-Gene_Name
Caption: Click here for additional data file

Genes (6): EMILIN1 GAPDH LGI2 MTR PLSCR3 TGFA
Column: fcell-10-894810.nxml--Gene
Caption: for a total of 40 cycles. The primers used for RT-qPCR were shown in **Table 1**  Primer sequences for RT-qPCRMETTL3-1METTL3-2ZBTB4-1MTREMILIN1LGI2TGFAPLSCR3β-ActinGAPDH

Paper: PMC9237410
